Gene lists read by software from the paper's tables and supplementary files (Rummagene). Names were converted to human gene symbols, whatever the organism studied; row order is not kept.

Genes (6): ALB, ELANE, FBL, NAAA, NPTXR, TCEA1
Column: v1.xml-Table_3-Variables

Paper: PMC13634788
